Source: Rummagene, which extracts columns of genes from supplementary tables. Genes are given as human symbols even where the study used another organism, and not in the table's order.

Genes (87): ABCC3, ADGRG1, AGR2, AP1M2, AREG, ARHGAP8, ATP2C2, BIK, BSPRY, CBLC, CDC50B, CDH1, CDS1, CEACAM6, CKMT1A, CLDN4, CLDN7, CYB561, DDR1, DSP, EHF, ELF3, ELMO3, EPCAM, EPN3, EPS8L1, EPS8L2, ERBB2, ERBB3, ESRP1, ESRP2, EXPH5, F11R, FA2H, FXYD3, GALNT3, GRHL2, INAVA, IRF6, JUP, KRT18, KRT19, KRT7, KRT8, LAD1, LLGL2, LSR, MANSC1, MAP7, MAPK13, MISP, MPZL2, MST1R, MYO5C, MYO6, OCLN, OVOL2, PERP, PGCKA1, PKP3, PLS1, POF1B, PPL, PRSS8, PTK6, RAB11FIP1, RAB25, RBM47, S100A14, S100P, SCNN1A, SDC1, SDC4, SH3YL1, SPINT1, SPINT2, ST14, STAP2, SYNGR2, TACSTD2, TJP2, TMPRSS2, TMPRSS4, TOB1, TSPAN1, TTC39A, VAMP8
Column: 13059_2022_2687_MOESM4_ESM.xlsx-Table_S2a-Table_S2a_Changes_in_chromosomal_compartments_of_epithelial_genes_in_ovarian_cancer_cell_lines; 13059_2022_2687_MOESM4_ESM.xlsx-Table_S2f-Table_S2f_Compartment_and_subcompartments_of_epithelial_genes_in_PEO1_and_HEYA8; 13059_2022_2687_MOESM5_ESM.xlsx-Table_S3a-Table_S3a_Changes_in_chromosomal_compartments_of_epithelial_genes_between_cancer_cell_lines
Caption: remained in the stable AA and BB compartments (EpithelialAA+BB = 77, 87.5%; MesenchymalAA+BB = **4**)  Additional file 4: Table S2: Hi-C compartments and gene ontology information relating to Fig. 2B-C

Genes (61): AKAP12, ANK2, AP1S2, AXL, BGN, CALD1, CDH11, CDH2, CEP170, CHN1, COL5A2, COL6A2, CXCL12, DPYSL3, EFEMP2, EMP3, FAP, FBLN1, FBN1, FERMT2, FHL1, FN1, FSTL1, GEM, GFPT2, GJA1, GLIPR1, GLYR1, GREM1, LGALS1, LHFPL6, LOX, LOXL2, MAP1B, MMP2, MYL9, MYLK, P3H1, PCOLCE, PMP22, PTX3, RECK, SACS, SERPINE1, SFRP1, SLIT2, SNAI2, SOBP, SPARC, SPOCK1, SRPX, TAGLN, TNC, TPM2, TRPC1, TUBA1A, TUBB6, VCAN, VIM, WIPF1, ZEB1
Column: 13059_2022_2687_MOESM4_ESM.xlsx-Table_S2c-Table_S2c_Changes_in_chromosomal_compartments_of_mesenchymal_genes_in_ovarian_cancer_cell_lines; 13059_2022_2687_MOESM4_ESM.xlsx-Table_S2g-Table_S2g_Compartment_and_subcompartments_of_mesenchymal_genes_in_PEO1_and_HEYA8

Genes (61): AKAP12, ANK2, AP1S2, AXL, CALD1, CAVIN1, CDH11, CDH2, CEP170, CHN1, COL5A2, COL6A2, CXCL12, DPYSL3, EFEMP2, EMP3, FAP, FBLN1, FBN1, FERMT2, FHL1, FN1, FSTL1, GEM, GFPT2, GJA1, GLIPR1, GLYR1, GREM1, LGALS1, LHFPL6, LOX, LOXL2, MAP1B, MMP2, MYL9, MYLK, P3H1, PCOLCE, PMP22, PTX3, RECK, SACS, SERPINE1, SFRP1, SLIT2, SNAI2, SOBP, SPARC, SPOCK1, SRPX, TAGLN, TNC, TPM2, TRPC1, TUBA1A, TUBB6, VCAN, VIM, WIPF1, ZEB1
Column: 13059_2022_2687_MOESM6_ESM.xlsx-Table_S4a-Table_S4a_Changes_in_chromosomal_compartments_of_mesenchymal_genes_between_cancer_cell_lines
Caption: Evidently, majority of the E genes remained stable in the AA/BB compartments (n = **6**)  Additional file 6: Table S4: Changes in Hi-C compartments across cancer cell lines. Gene ontology information of mesenchymal genes in stable and dynamic compartments, relating to Fig. 2D

Paper: PMC9150291
